Gene lists read by software from the paper's tables and supplementary files (Rummagene). Names were converted to human gene symbols, whatever the organism studied; row order is not kept.

Genes (907): HDAC5, KAT6A, BACH2, PBX4, NR4A3, USF1, ESRRB, SOX7, FOSB, GTF2H2, HNRNPDL, GSC, XBP1, TSC2, BACH1, FOXO3, RFXAP, DLX3, C1D, TAL2, ETV4, ZIC3, SMARCA2, GTF2B, HMGB1, HDAC4, TLE3, TFDP2, ZBTB14, SPDEF, MN1, E4F1, BAG1, MNT, SOX6, TCF23, FOXH1, GLI2, RBPJL, TBX6, KAT2A, RYBP, ESX1, DMBX1, LHX6, SNAI1, GTF2H1, IRF3, MNAT1, FOXO4, KLF13, GBX2, RAX, SMARCD1, MAML1, SIN3A, TAF6, MYB, CTCF, RBL2, ZIC1, UBTF, EID1, MLX, NKX1-2, SMARCC1, VAX1, MYOD1, LHX5, CCNT2, TFDP1, HELT, LHX4, TCF12, PIAS2, SNAI3, MBD2, ASCC1, MED6, SPEN, FOXI1, PPARG, RUNX1T1, ATF2, JUN, HLF, BATF, IRF2, PITX3, LBX1, CEBPA, OLIG1, FOXK1, SMAD3, HOXA7, CEBPE, FOXQ1, ESRRG, MTF1, HESX1, DDX5, ARID1A, LHX2, SNURF, TAF6L, SEBOX, HNRNPA3, FOXC1, JADE1, MYCN, TAF1A, STAT1, HMX2, WWTR1, TRAF4, NKX2-5, ARID4B, NCOA4, HES7, MRTFB, NCOA6, NR0B1, NUFIP1, ZNF521, ZIC5, JUNB, FIGLA, PGR, MTA1, NRIP1, RFX5, MEOX2, CDK9, ZFP42, ETV5, CREM, SREBF1, TAL1, GADD45A, AR, BARX2, NFIA, PHF1, NFYB, ZMYM2, TBL1X, TAF9, GLI1, FOSL1, HOXB3, CUX1, KLF16, NR2E1, PIAS1, ATF7, SOX9, VGLL2, UTF1, HNRNPL, HIVEP2, HEY1, HAND2, MED21, CNOT3, GATA1, SMARCA4, ATOH8, PAXIP1, FOXD4, SOX5, ZNF354A, IRF5, ELF5, ERF, CIITA, ZIC4, STAT5A, MYC, MAFK, ALX1, HNF1B, SP1, LHX3, BRD4, PLAG1, TLE1, EGR2, SETDB1, TCF4, HOXA1, TEAD2, ZNF274, BARX1, BCL6, RBL1, GATA4, TFEC, DLX6, PRDM1, MDM2, STAT5B, FLI1, CREB3L4, TAF12, SOX14, PQBP1, TBX3, MYCBP, EID2, HOXB7, HES3, ETS1, GSX2, SMARCB1, PTF1A, ASCL1, HOXC4, CRX, USF2, OTX2, RBAK, HOXD13, SREBF2, PCBD1, ETS2, NRL, GATAD2B, MXD1, TAF10, HNF1A, IRX1, NFYC, POLR2J, HOXA9, SALL3, ITGB3BP, APEX1, POU3F4, ID3, ZEB2, YY1, PHOX2B, TBX15, NCOR1, SOX10, CITED2, SPIB, REST, TRERF1, GATA2, VDR, ZEB1, POU2AF1, BPTF, PREB, SMARCE1, ARID5B, MEF2D, NR2F2, FOXA2, ZBTB20, MLLT10, LHX9, ID4, CIC, DRGX, SMARCD2, SNAPC4, NR5A1, ZBTB17, MLLT3, POU3F2, HSF1, GABPA, GCM2, HOXD8, MED1, TBX22, POLR1B, OLIG2, SNAI2, RBPJ, DCP1A, UNCX, E2F6, TBPL1, NANOG, MAFB, ETV1, TCF20, HCFC1, RNF4, HOXB6, GTF3A, ESR2, NEUROD1, CDKN1A, TADA3, FHL2, ONECUT1, TAF11, EZH2, SKIL, ZNF287, TBX2, HSF4, NRIP3, SOX11, SMYD3, EVX2, EAF2, TFAP2E, NFIC, MLLT1, IKZF1, PAX9, ATF5, BRF1, LEF1, THRA, SOX15, SAFB2, MAML3, HES6, MYBL1, NFATC1, ZHX1, GRHL2, HNRNPU, ZIK1, IRF8, HIVEP1, TAF1C, FOXD3, PSMC5, E2F3, POU4F1, ZNF106, PAX6, NCOA2, SRY, NCOA7, MEOX1, FOXG1, GCM1, HOXC9, TLX2, ISL2, TRIM24, POU2F1, PRRX2, TBX5, PCGF6, TLE5, E2F5, GTF2A1L, HAND1, RELA, SIX4, HOXB4, NFKB1, KDM5C, ZBTB7B, MIXL1, PATZ1, CITED1, STAT4, CBFA2T3, RUNX3, SOX2, TCEA2, MECOM, SRF, SP100, NFE2L1, SMAD7, HES2, HOXA11, ARID3B, TWIST2, NR1I3, HNRNPAB, MTF2, SATB1, GRHL1, EED, PGS1, SRA1, ASCL3, SIM2, CREB3L1, MITF, FOXO1, SERTAD1, RFX4, TMF1, TOX, SOX18, TEAD1, JDP2, TLE6, ARHGAP35, TLX3, GRHL3, HOXD10, ZNF263, COPS2, ZBTB33, TLX1, TGIF2LX, HOXA3, MEF2A, NR1D2, IRX3, IRF1, RUNX2, MYF6, MTA2, NR5A2, PIAS3, NR1I2, NKX6-2, HDAC7, TEF, SOX4, ZFPM1, MSX1, NR2E3, DDB1, HOXD9, RUNX1, TLE2, CAMTA2, SMARCD3, ZC3H8, CDKN2A, PCBP1, GTF2IRD2, ELF3, EGR4, ATR, ELF1, OVOL1, MDFI, CREB1, SALL4, FOXF2, TAF8, NR1D1, NFIL3, LMX1A, HDAC3, BRD7, KAT5, BDP1, PIAS4, DAXX, SCRT1, LCOR, WWOX, NEUROD6, HOXC11, NCOA3, FEV, RELB, CEBPG, E2F7, PPARA, PBRM1, FOXE1, SMARCA1, TRIP11, CREG1, HOXB5, KLF10, SOX13, NFAT5, THRB, DLX5, PBX3, POU3F1, EN1, GTF3C1, NRG1, FOXD2, BTAF1, SP4, PHB2, MED17, SMAD9, NCOA5, POU2F2, ARNT2, OVOL2, HHEX, SNW1, RXRB, MAZ, FOXP4, ARNT, MSX2, FOXF1, HIF1A, DBX1, TRIM28, TGFB1I1, PLAGL1, TDG, CDC6, NEUROG1, FOXP3, KLF15, ZFP64, VAV1, ZHX2, MAFA, SMYD1, RFXANK, RFX1, RBBP7, TBX20, PKNOX2, SSRP1, MED15, PURA, PAX2, SOX3, MEF2C, GATA3, PHOX2A, HOXC6, TAF3, IRF9, GMEB1, FOXB1, E2F2, MECP2, BARHL1, HDAC6, SCMH1, EZH1, RARG, MXI1, TFAP2B, NKX2-8, PAX4, NR4A1, SUPT5H, HMGB2, ONECUT3, TBX19, POLR2A, HLTF, FOXN1, STAT3, HES5, MYT1L, MSC, TAF7L, SIX3, EGR1, HNRNPK, CEBPB, CTNNB1, SUZ12, MBD1, PDCD7, NKX2-1, PML, ARID2, DBP, PAX3, NKX2-3, ISL1, MAFF, FOXD1, CUX2, NPAS2, ZNF8, TOPORS, ATOH1, ZIC2, CREB3, HOXD1, MEIS2, TRIM33, DDIT3, ATF3, FOXP2, MYT1, NR1H3, RREB1, SP3, SOX21, VAX2, HMGN3, GATA5, PABPN1, NFYA, NR1H2, SIRT2, ZNF467, GATA6, RNF25, FOXL2, HOXB9, FOXO6, TBR1, TCF15, NR3C2, NR4A2, NR3C1, TBX4, ARID3A, MLLT6, ZNF239, HOXD3, DDB2, ATF7IP, MEF2B, TBX1, TAF4B, NFX1, TAF7, NR2C1, NKX6-1, SAFB, MYF5, RPL7, SPZ1, SUPT4H1, GLIS2, SIX2, EWSR1, HDAC8, TAF2, PCBP2, LHX8, NKX2-6, PLAGL2, HNRNPH2, LMX1B, KMT2A, DLX4, ATF6, TGIF1, TLE4, FUS, TRPS1, SIN3B, IRX4, EOMES, ZFP90, ELK1, E2F1, NKX3-2, SCML2, PRRX1, PCGF2, NOBOX, PAX8, KLF7, LPP, MAX, SCX, IRX6, FOXL1, CDX2, DTX1, AATF, TAF1, RORA, FOS, SMAD5, RORB, EP300, SP7, E2F4, MAFG, FOXJ2, NHLH1, JUND, DMTF1, CREBBP, POU6F1, PURB, ZNF496, NPM1, DDX3X, ATM, ELF2, TSC22D1, AIRE, MLXIPL, TFAM, NCOR2, IRX5, YBX1, ID2, SALL1, TRRAP, FOXE3, LHX1, KDM5B, ARID4A, KLF4, HOXD4, SPI1, CITED4, FEZF2, FOXP1, NR2F1, NOTCH2, PKNOX1, TBX18, HNF4A, KLF12, NKX3-1, HIC1, NR2F6, ONECUT2, SKI, BLZF1, FOXN4, NFATC3, TP53, RARA, KLF9, NPAS1, GTF2IRD1, ZBTB16, AHR, DLX2, PBX1, ZNF423, GTF2I, ATF4, HDAC1, NOTO, RORC, NOTCH1, EPAS1, KCNIP3, TWIST1, HOXB13, IRF7, VSX1, CLOCK, SPIC, BCOR, GMEB2, CEBPZ, TTF1, HDAC2, POLR2B, MYEF2, PITX2, POLR2K, RNF2, BHLHE41, IKZF3, TCF7, RING1, HOXD12, TFAP2A, FOSL2, SERTAD2, NAB2, EBF1, EN2, SALL2, GLI3, SIRT3, MZF1, UBP1, TCF7L2, EHF, MYBBP1A, TBX21, BMI1, ESRRA, THRAP3, SOX1, NFIX, MEIS1, SUV39H2, FOXA1, NR6A1, MED23, TFE3, SMARCA5, PAX1, MESP2, ELF4, SP6, AFF3, FOXM1, ATOH7, SATB2, NR1H4, TEAD3, NFE2L3, NCOA1, NHLH2, MED14, NOTCH3, CDK7, CDK8, ZNF668, HOXA10, STAT6, NSD1, TFAP4, PROP1, HOXB2, CEBPD, NPAS4, RXRA, NFE2, HOXA5, HOXB1, WT1, RFX2, BMAL1, CTBP1, VEZF1, NEUROG3, PARP1, EGR3, GFI1, PPARGC1B, NFATC4, CTBP2, PITX1, PPARD, HOXA2, SOX17, NEUROD2, SP8, EMX2, ARID1B, HMGN1, POU4F3, RRN3, MYOG, NFE2L2, SOX8, HOXC10, RNF14, BCL3, SMARCAL1, MDM4, ZNF148, NFATC2, MYBL2, DRAP1, PIN1, TFCP2, ELK3, SUPT16H, ID1, ZSCAN21, OLIG3, SUV39H1, KLF1, GBX1, TCF3, PAX7, HOXC12, GTF2H4, RCOR2, HDAC9, REL, KLF5, ARX, SIX1, HDAC10, POU5F1, ZFPM2, EMX1, PAX5, NR2C2, RB1, NFKBIZ, ARID3C, HMGA1, CCNT1, CREB3L3, TGS1, HOXB8, GSX1, CDX1, SUB1, NPAS3, ETV3, VSX2, NFKB2, RARB, ESR1, PDX1, BHLHE40, TEAD4, KAT2B, MED24, ELK4, RPL7A, TBXT
Column: cr20161x10.xlsx-4A_List_of_TRs-Unnamed_2
Caption: (A) List of human and murine transcription factors and transcriptional regulators. (B–D) Statistics on promoter and enhancer states of TRs (B) belonging to the human macrophage activation TR network, (C) being expressed in human inflammatory macrophages, (D) being not expressed in human inflammatory macrophages. (E–G) Positional weight matrices and expression levels for TRs in (E) IFNγ, (F) IL4 or (G) TPP stimulated human inflammatory macrophages  Click here for additional data file

Genes (12): ZNF106, HNRNPDL, BHLHE41, ZBTB14, KDM5C, KAT6A, BHLHE40, ARHGAP35, HNRNPK, JADE1, KMT2A, KDM5A
Column: cr20161x10.xlsx-4A_List_of_TRs-Unnamed_3

Genes (8): HOXA9, IRF4, PRDM1, NFE2, FLII, ELF5, ERG, STAT6
Column: cr20161x10.xlsx-4F_PWM_TRs_MIL4-Unnamed_9

Genes (15): SPDEF, E2F4, PRDM14, ZFX, FOXP1, IRF2, SPI1, ETS2, USF1, NRF1, EHF, STAT4, ETS1, GABPA, RUNX2
Column: cr20161x10.xlsx-4G_PWM_TRs_MTPP-Unnamed_9

Genes (659): EGR2, RASA4, CIMAP1A, FOXK1, CFLAR, EML4, ADAMTS4, SLC11A1, CMKLR1, PROC, MYO18A, RFX2, TXNIP, FMNL1, GPR107, FCGR3A, LILRB1, ASGR2, PPP1R35, TBC1D22A, CASTOR1, ANXA2R, PLSCR1, IFI30, SMCO4, RARA, HIVEP3, THAP9, SH3BP2, DOT1L, GSDMD, BCL6, OLR1, MAP3K1, PSAP, ARRDC1, HNRNPL, RAD23A, ZFHX3, NFKBIZ, TNS3, ZFP36, RHBDD2, PDE6H, HLA-E, PWWP2B, TMED10, RXRA, FOSB, RIC1, TBC1D2B, TMSB4X, PYGL, KLF9, PDXK, IQGAP1, RPL10, LIMS1, DEDD2, CCDC57, ZNF365, ZDHHC19, RIN3, IRF2BP2, RGS12, RNF19B, SLC25A45, TMEM134, MPEG1, SARDH, TEX22, DPYSL2, DUSP10, KLHL33, LHFPL2, AMD1, RGL2, CREB1, COPG1, STAT6, AKT3, MRPS18B, MNT, HLA-DOA, MLX, SLC15A4, FBXL18, ITPRIP, TLR2, TRIB1, ZNF438, CYTIP, CELF1, TYROBP, PTPN1, MR1, PLXND1, FADS2, GGTA1, CSRNP1, SLCO2B1, WAS, SLC6A6, FAM78A, DNAJB12, ST3GAL1, RAB31, HAPSTR1, PTPN6, SF3B1, CTSD, RIN2, ZBTB7B, TAGAP, BCL2A1, RRP12, CLTC, NAIP, LGMN, MGAT1, XBP1, WDR37, ACTN4, LAIR1, SIGLEC9, PRKACA, RASGEF1B, CLIC4, FOXN2, S100A11, CCDC47, RNPEPL1, HRH2, SH3TC1, SKI, TK2, JUNB, SSH2, ZC3H4, IFFO1, ABCG1, SNAI3, ARHGAP26, RREB1, MRPL49, MS4A6A, PLEC, EQTN, TRIM27, NABP1, ARHGAP25, EIF1, PTPN18, PPA2, ANKRD13D, PRXL2B, HCK, CASS4, PPM1M, PIK3R5, RNF13, RHOT2, SMDT1, NIBAN2, CTDNEP1, CLN8, TUBA1C, SP3, BCL3, C10orf105, ABHD2, COTL1, MIDN, GID8, SNX8, SAMSN1, PCM1, FNDC3B, CD74, PKM, RILPL2, PILRA, RPS9, DUSP6, ANKZF1, TGM3, GPRIN3, FGR, PACSIN2, TMEM230, SNX10, SLC20A1, TMEM218, CLEC7A, ARHGDIA, LEPROTL1, EVI2B, GLIPR2, SMAD7, RASA3, FPR3, GPAA1, SRC, ARHGEF10L, CYP27B1, GATD3, NR4A2, ANXA2, CNBP, OGDH, LONRF1, PTPRJ, IL6R, ZBED11, DENND3, KLF13, RCBTB2, RETN, B2M, CCR1, KLF7, CLEC12A, PARVG, UBE2W, GNAI2, H1-3, KYNU, RAB11FIP1, SRSF5, KIF14, ATG16L2, PLEKHG4B, GNA12, TGFBI, INPP5D, MS4A7, ERF, GSG1, GSE1, SELPLG, SLC2A3, RAC1, CCR2, TREM1, DNAJC14, ZMIZ1, ZNF764, SPEN, SLC39A1, LSM4, LIN37, FCGR1A, PIM3, CIMAP1B, PRAM1, SH2D6, FOXO3, IL1R1, SPI1, SUSD6, GATAD2A, TBC1D14, FBP1, PRKAR1A, VPS37C, MARCO, KIAA0930, HNRNPA2B1, IGF2R, FGD2, ENSA, HEXIM1, BCL2L13, GSN, LYRM1, ZFP36L2, DOK3, RASSF3, CMTM7, IFNGR1, MINK1, TKT, LYST, SERTAD2, GAB2, UBE2D3, FLT3LG, SLC25A25, ZMYND8, ARHGAP18, SBF2, ENG, IRAK2, ZFP91, FKBP2, SYK, C5AR2, AMDHD2, PIM1, MAP3K14, CSNK1D, NRROS, TM4SF20, SLC9A1, MCFD2, SOD2, SH3BP1, IL4R, RELT, GGA3, SIRPA, SLC49A3, TRMO, TONSL, CYB5R1, VAMP5, SBNO2, IL17RA, ELF1, JMJD1C, DAGLB, KMO, LRRFIP1, MEF2A, TRAPPC3, ZNF267, RHOB, RHOF, MANBAL, AGRP, SH3GL1, ATG7, MFSD1, GRAMD4, PREX1, ZDHHC7, ZBTB7A, SEMA4D, ESYT2, MBNL1, ZNF784, TTYH3, PSTPIP1, EDEM1, AKNA, LGALS3, NCKAP5L, MED11, SDCCAG8, IRGQ, ETV6, EIF2B4, CRIP1, IL21R, INSIG1, PLAA, PTGES3, MRPL24, DOCK10, BRD2, STK40, GALK1, PNPLA2, AKAP13, TNFSF8, ZNF710, JAML, ENTPD1, LASP1, RBM39, CISH, PXN, DPEP2, MKNK2, RALGDS, CMTM6, C3AR1, VASH1, SELENOO, RNH1, RPS16, LAPTM4A, SEC14L1, LYZ, AHNAK, PLAU, KSR1, RFC2, ABHD16B, MNDA, CYTH4, FTH1, HLA-DRA, ADPRH, S100A3, HLA-DMB, TRIM8, RASSF5, TACC3, H2BC3, PPM1F, PLXNB2, TPM4, NAA20, HK2, CDKN1B, MYO9B, NOTCH1, ARAP1, MSL1, BICD2, DIAPH1, AGER, VAV3, SLC45A4, LSP1, B3GNT8, CMIP, TMEM88, MYL12B, MACROH2A1, PTPRC, MPHOSPH6, MTA2, SLC43A2, EGLN2, SLC1A2, TBC1D10B, ANPEP, ARSG, IFNAR2, SYNGR2, TNFRSF1A, H4C11, PLAUR, METTL23, FHL3, RHOG, MYD88, PPP1R15A, C6orf62, C11orf58, PARVB, WDR74, PYGO2, CEBPA, IQSEC1, MAP2K3, SSH1, DMXL2, PDE4DIP, PPP1R3E, ZNF385A, NEK6, PDE4A, ARHGAP45, OAZ1, PRKAG2, MEF2D, BHLHE40, IER5, STARD7, RTN4, CD44, PIK3C2B, CCDC170, IL16, CSGALNACT2, PRKCD, CARD19, SLC29A3, SASH3, ROCK1, MKNK1, CLCN6, KAT8, MTHFD2, SLC35E2B, RSRP1, TET2, KDM2B, PIEZO1, GPR183, GLRX, ADK, SLC25A19, RAB27A, NAPSA, CIITA, SLX4IP, LCP2, SLC27A3, CAMTA2, UNC13D, DOK1, PTAFR, NCF2, ALDH2, HSPA1L, LMNA, NDUFAF3, KCNJ15, DUSP1, SLC2A9, PTPRE, ITGB2, ABCA1, HNRNPF, CROCC, RBM47, RNF135, ABR, SLC19A1, ARF6, ACTR3, ITM2B, SLC7A7, PTPN2, LCP1, C19orf38, P2RY11, ZFP36L1, PPIF, CALM1, TACC1, DAGLA, CCDC97, CORO1C, PLXDC2, SRGN, B9D2, ITPK1, GK, SULT1A4, CHSY1, SMAP2, SERTAD1, ESYT1, ADA2, ANXA11, PPP4C, CLCN7, NOD2, GPR132, ZNF592, BCL6B, WBP1L, PLB1, CENPT, PICALM, BTBD19, ZYX, MXD1, INPP5A, CD300C, USP32, BNIP2, CLEC3B, MARCHF1, RPS6KA1, ABHD17A, MAP3K5, HLA-DRB1, CYBB, LRRC25, BANP, USP4, STK17B, LILRA3, EMILIN2, DPAGT1, LTA, PSD4, FLOT1, NAGK, SMG9, EED, FLVCR2, CTSB, SPATA13, USP3, DDAH2, UBXN11, PPP1CA, LIMK2, ARID3A, SH3BP5L, CD180, SGK1, KLF6, A4GNT, EIF4A1, TPP1, CELF2, PRDX5, STK10, ADAM8, ANKDD1A, ATXN1, MCTS2, SERPINF1, MBP, ACTN1, RASA4B, SLC7A6, SREBF1, SNAPIN, SLC35A4, PTTG1IP, CAP1, TAOK3, TASL, ZNF487, NOTCH2, ZNF648, PLEKHO1, SQOR, SH2D3C, IFNGR2, DAB2, ERGIC1, SCAMP2, NDUFV2, ELL, RASSF2, PTP4A2, HLA-DPA1, FRAT1, IER2, IRAK3, ST3GAL2, THEMIS2, RASSF1, FOS, CRTC3, RBPJ, METTL22, ITGAX, SH2B3, CAMK1, AGTPBP1, LITAF, FURIN, ZC3H7A, NLRP3, TNRC18, CCNL1, CASP8, ADORA3, DUSP22, ZNF217, C9orf72, DSE, CSF1R, CAPZB, GPCPD1, RAPGEF1, FOSL1, IL10RA
Column: cr20161x9.xlsx-3A_Mb_all_SE-Unnamed_15
Caption: (A–D) Super enhancer in (A) baseline macrophages, (B) IFNγ, (C) IL4 or (D) TPP stimulated human macrophages. (E) Super enhancer found in all macrophage conditions. (F–H) Activation specific super enhancer in (F) IFNγ, (G) IL4 or (H) TPP stimulated human macrophages  Click here for additional data file

Genes (646): CTSB, RALA, LRRC32, SLCO3A1, PPARD, NFE2L2, SMAP2, COPG1, MAPK1, DPYSL2, CAP1, BCKDK, P2RX7, LGALS2, ZFP36L2, DRAM1, ARHGAP18, CLIC4, RHOQ, PTK2B, ARHGEF2, IRGQ, CLEC5A, ATP6V1A, AMDHD2, RASA3, PLAUR, ASPRV1, CCR1, PLEKHO1, NFKBIZ, TMOD3, GNA12, TXNRD1, CD83, IFNGR2, DSE, IL1RN, TRIM8, PPIAL4G, ST3GAL1, SLC7A11, RASA4, MYO9B, MCFD2, CYTH1, BHLHE40, CREBBP, THEMIS2, CHML, SAMHD1, SLC6A6, TGFBR2, JUNB, PIWIL4, RBM47, GPX1, SLC9A8, SPI1, KLF9, RIN2, NDUFV2, GRK2, CYTIP, STIM1, SH3BP5, DUSP5, SIAH1, NANS, MYOF, PAG1, NCF2, METTL1, LSM4, FEM1B, MAPKAPK3, CSTB, CD9, GTF2I, B9D2, NUAK2, TXNIP, KIF13A, FGR, RAF1, MIDN, ZBTB17, ZNF217, SAMSN1, SLC8A1, SMAD7, TMCC3, HK2, AMN1, KCNA2, CCDC12, PILRA, MARCHF1, CNIH3, ANXA11, RASSF1, TRAF3, SLC25A47, MEF2A, ST6GAL1, LIMS1, ATXN7, STPG4, CHSY1, DOCK8, ZFAND3, PSTPIP1, RNF19B, CELF2, VAMP8, RASSF3, FBP1, CREB1, VRK2, SERPINF2, LMNB1, CORO1C, CSF1, ZDHHC7, NFKBIA, PLXND1, BCAR3, CHD9, MARCO, WSB1, SH2B3, MED26, ZNF764, LIMK2, MCTS2, STK40, LYN, CDC42, RILPL2, YIPF4, MANBAL, GPD2, GLIPR2, INHBA, FTH1, OTUD1, ARAP1, GBA1, THRAP3, IFNK, KMO, ANXA2, SUSD6, RTN4, SORT1, SH3BP2, RRP12, IER5, SRC, FOSB, FMNL1, GATD3, RHBDF2, TUBB1, TBC1D9, CYRIA, B4GALT5, DNAJC14, PKM, RAB20, TBC1D2B, SRD5A3, UTRN, ABHD17A, FMNL3, CYB561, LRCH1, LMNA, ENSA, MSC, IQGAP3, FLVCR2, SPATA13, TSPAN14, LASP1, HMG20B, RNF13, PNKD, ELF1, TXLNB, ARHGAP22, LILRB1, NR3C1, MFHAS1, MYO1E, RUBCNL, CYTH4, SZRD1, ENTPD1, MAFF, MARK2, IRF2, ACVR1, TCF7L2, MOB1A, TOB1, REL, MSN, IRAK2, MYH9, TKT, LBR, RASGEF1B, PRDM1, UBXN11, ZDHHC3, TPD52L2, DNAJB6, NLRP3, TNFRSF1A, PLXDC2, ADAMTS4, ALCAM, MEGF9, PLIN2, PTP4A2, PTGES3, NAA20, FAM107B, RAB11FIP1, TLR10, PPARG, NAA25, LGALS3, TNFAIP8, RAB10, CXXC5, RBPJ, SLC18A1, RXRA, PCNX1, VPS37C, ADRB2, PTRH2, EVL, PPTC7, ETV6, ARHGAP17, MAN1A1, KYNU, SLC35A4, TMEM43, VAV3, CLCN7, CASS4, E2F3, NECTIN4, DOK1, TAOK3, ESYT3, SSH1, RREB1, CLEC3B, BMF, GSN, MYO1F, MITF, RCBTB2, PHLDA3, WDFY1, MRTFA, BCL2L1, IL4R, SKI, PRKCB, ASAH2, WASF2, SLC43A3, LPP, LAMTOR1, FGD4, ATP2B4, EED, AKNA, RFX2, SQOR, HSPA1L, EML4, SOS1, CXCL3, ESYT2, PLK3, SLC1A2, PAQR5, RIPK2, SIPA1L2, FOS, GATAD2A, CPQ, ATN1, THEM4, SDCCAG8, PTGER4, CCNY, STK10, RGS12, CXCL8, AGRP, SLC29A3, ARPC1B, CIAO2A, ERGIC1, ABHD2, PIK3CB, NEK6, CCDC57, PTPRJ, TMEM127, HSP90AB1, EPS8L3, CLEC7A, UBE2R2, AMZ2, TACC1, ZMIZ1, ASAP1, MKNK2, TMEM218, JMJD1C, CXCR4, IL10RA, FPR3, FGD2, WTAP, RNF135, B3GNT5, PSMA6, GPRIN3, DAB2, RELT, FYB1, GMFB, MPEG1, CSGALNACT2, CD86, FCHO1, MYD88, KDM6B, GTF3C6, FOXK1, TICAM1, SLC28A3, SPRED1, ASPH, ANXA1, PLEK, PGAP2, LCP1, ITPRIP, ADGRF1, SLC7A7, ADPRH, FNDC3B, NADK, H3-3A, KCNAB2, CENPT, TTLL4, TRAK1, PTPN12, SLC25A19, GNAQ, H3C6, TYROBP, LRRC8C, LRRFIP1, MBP, UBE2E1, ZNF710, ABCG1, EPOP, ZNF365, RHOF, CKAP2L, CAPZB, FAR2, SNX10, ZNF787, BACH1, C12orf76, SERTAD2, CD58, RALGDS, PTPRE, PROC, DOT1L, TNS3, G6PC3, ATG7, GPC4, SLX4IP, PACSIN2, SLC11A1, SP1, DAGLA, SEC14L1, CD84, ZBED11, MAP3K5, ZNF438, HAPSTR1, DENND4A, AKIRIN2, PEDS1, RPS27L, RAC1, GPCPD1, C3AR1, IQGAP1, CEBPA, ZFHX3, GAB2, TNFSF10, SPIDR, S100A14, OSGIN2, LRRC8B, IGF2R, NOD2, TPM4, CRTC3, MNT, STAC, CMIP, DOCK4, CD82, MICU1, OGDH, PTPN1, MED11, PLEKHO2, CMTM7, CLN8, PRKCD, RALB, RGL2, STX11, TXNDC2, GNS, RPS9, PIM1, CPD, DIAPH1, LPIN2, MARK3, COTL1, DTNBP1, KLF6, SMG9, ATF3, PPP1R15B, TUBA1A, BCL2A1, RUMY2, BRD4, EDEM1, TP53BP2, LHFPL2, TMED10, ELL, ADTRP, RCAN1, CD274, MBD2, EIF4A1, FKBP15, RUMY3, WIPF1, CLCF1, SREBF1, TRIM27, RARA, FOXN3, MACROH2A1, WDFY2, PTPRC, ITGAX, TET2, EYA3, STAT6, ATG16L2, LYRM1, IRF2BP2, ABCA1, CELF1, SLC9A1, NOTCH2, VAC14, RUFY4, NINJ1, USP3, YWHAG, DUSP10, C10orf105, HMBS, ANKRD28, MREG, MBNL1, SLC25A25, SLC1A3, DENND2D, SH2D6, N4BP1, IL6R, HCK, IQSEC1, RAPGEF1, PDE4A, PICALM, MS4A7, ARF6, PSAP, PLCB3, PPARGC1B, PFDN1, CD44, NRP2, CUX1, TLR2, RIN3, S100A11, NRROS, AMPD3, PLEKHF1, LCP2, ABCC1, TRIM25, CASP8, TBC1D22A, SCD, FOXN2, JAML, RNF144B, JARID2, NUDT3, PIK3R5, SAXO6, FOXO3, IRF1, ACTN4, TASL, EFR3A, CUBN, ARHGAP25, ZNF385A, KIAA0930, TNIP1, ACTN1, FNIP2, PISD, NSMCE2, CFAP45, SIK3, SRGN, CYBB, ICAM4, SLAMF7, ADO, SIRPA, CSF1R, NMI, FNBP1, HTRA4, AKAP13, ATP8B4, NME1-NME2, MTF1, PSD3, PDE6H, GSAP, ILRUN, NR1H3, SSPN, XCR1, DTHD1, PIK3AP1, CFLAR, LYZ, CIMAP1B, PRKAG2, TBC1D14, VOPP1, PGS1, RAB31, CDC42SE2, C5AR1, RUNX1, BCL3, ZNF592, CEP295NL, DMXL2, SMCO4, USP32, CDK14, PCNA, PLEKHM2, ADA2, ANPEP, SIGLEC7, ADAM17, ALDH2, ZCCHC2, OPTC, ARHGEF3, S1PR4, USP12, LITAF, MGAT1, WBP1L, SSH2, PDE4DIP, MAP7, DOCK10, LTA, DNAJB12, SEMA4D, PGD, APP, CPEB4, METTL9, SBNO2, AK1, CCR5, NIBAN2, NUMB, ATXN1, FURIN, TGFBI, RAB8B, NEDD9, BCL6, SGK1, AP4S1, SLC39A1, ZNF648, LRRC25
Column: cr20161x9.xlsx-3B_MIFNy_all_SE-Unnamed_15

Genes (465): MYO9B, ANXA2, ALOX5, CIITA, ACTN1, FCGR1A, MACC1, CHST11, PTPRJ, POPDC2, CSF1, SLC39A10, GLIPR2, PDE4DIP, PYGB, ZNF648, SMG9, ABL2, NSMCE2, NIBAN2, VOPP1, ZNF217, PLEK, ETV6, ZFP36L1, PILRA, IL16, SNX10, CSF1R, ARHGAP26, DUSP22, PTPN1, MRTFA, ITPRIP, MGAT4A, TXLNB, ADA2, CD86, LCP1, ZC3H4, HK2, DTNBP1, STAC, SLC35A4, PPIF, CMIP, NDUFV2, SH2B3, XYLT1, STK40, IFNGR1, BACH1, TGFBR2, PALLD, NRROS, RHBDD2, FCHO1, IL9, CXCR4, GK, GPCPD1, SLC38A6, ABHD2, UCP3, SLC39A1, RREB1, TYROBP, CCR2, BHLHE40, RCAN1, CAP1, CCL3, ARRB1, RNASE1, DOK1, DOCK10, RELT, MINK1, IGSF6, EPOP, MCL1, CYRIA, S100A11, TSPYL5, HCK, FRMD4B, SLC2A3, ARSG, NFKBIA, SYK, SPRED1, ST6GAL1, BATF3, RARA, CD300LB, MITF, CTSH, SLC11A1, PTAFR, PRKCD, CD44, LYST, TGFBI, CD226, ATF3, CSGALNACT2, HLA-DRB1, IER3, SKI, ARF6, LYRM1, ARHGAP25, PLAU, MEF2A, IL21R, MAFF, CEBPA, DUSP1, SMIM20, VAV3, PSTPIP1, DIAPH1, CASS4, USP4, BLOC1S6, CYTIP, IFNK, AFF1, TUBA1C, RRP12, TK2, N4BP1, LIMS1, LRRC8C, ZNF784, GAB2, IFNGR2, SLC7A7, SSH2, SUSD6, NOD2, RGL1, C5AR2, JAML, MGAT1, PTGER4, CEP295NL, SIRPA, FCGR3A, TRIB1, CLN8, BCAR3, CTNND1, MS4A7, IQGAP1, SLX4IP, THEMIS2, KAT8, LIPA, FNIP2, MAPK1, ELMO1, CIMAP1B, BCL3, TMEM52B, RBM47, RTN4, HLA-DPA1, TMEM127, RNF135, SIPA1L2, ELF1, RAB31, SLCO3A1, CREB5, MREG, PCM1, PLAUR, PITPNA, ABCA1, NOTCH2, PLEC, SULF2, SREBF1, DPYSL2, LHFPL2, LITAF, LCP2, IL6R, ASAP1, ANPEP, FLVCR2, ZDHHC7, ARHGAP18, TAB2, GSN, JUNB, ANXA4, USP3, A4GNT, ZNF710, PDE4A, NCF2, SDCCAG8, RUMY2, MAP3K14, PGS1, NCAPH, HLA-DMA, RALGDS, SLC43A2, ALCAM, ARL6IP5, MTHFD2, CD74, RUMY3, DAB2, LGALS3, PDGFC, KMO, PFKP, CUBN, IQSEC1, SEC14L1, ELL, TAOK3, KLF6, EDEM1, NAA25, PDCD1LG2, TXNIP, SLC1A2, FOXN3, CAPG, ADPRH, MNDA, GPR183, AMN1, ATP6V1B2, PICALM, DMXL2, DSE, TBC1D22A, HAPSTR1, SH3BGRL3, PTPRE, CELF2, C11orf58, RAPGEF1, RASGEF1B, AMZ2, ABCG1, ZNF267, MED11, NME1-NME2, CTLA4, TMSB4X, VAMP5, COPG1, SEMA4D, IRF2BP2, IER2, RASSF3, MBP, NAB2, LRRFIP1, NABP1, AKIRIN2, PLEKHO2, CMTM7, EVI2B, FHAD1, ENTPD1, ATG7, ACTN4, SPEN, MBNL1, CARD19, LYZ, CD1C, RNF19B, NLK, NEK6, WBP1L, CD58, FOXN2, GFOD1, RAB11FIP1, BTBD19, B3GNT5, CD274, TVP23A, MAP3K8, ALOX15, TBC1D14, GPRIN3, UBE2W, ZNF592, SIGLEC9, ADORA3, SLC6A6, PPARG, C9orf72, TNFAIP8, PTPRC, MPEG1, YIPF4, SELPLG, CKS1B, CLEC3B, PLXDC2, MKNK1, LPP, SPN, KCNJ15, COTL1, MARCHF1, IPCEF1, TP53BP2, ADO, RAB8B, CTSC, RAC1, DUSP10, KYNU, FBP1, SSH1, PSTPIP2, AKAP13, FTH1, PSAP, IL4R, TBC1D2B, SLC29A3, EML4, FNDC3B, CCDC170, FAM9C, PIK3R5, SLC25A19, RCBTB2, EQTN, ENG, CHD2, SRSF5, UBL3, ANXA11, GATD3, SNX8, SRC, MAN1A1, MKNK2, PLEKHO1, RFX2, UTRN, IL10RA, MIDEAS, PTPN6, FOXK1, OGDH, GNA12, STPG4, ACTR3, IL1R1, CYTH1, RHOF, ZBED11, CLEC7A, HMBS, MXD1, RIN2, SPI1, CLIC4, HPS5, CAPZB, TNS3, CORO1C, MAP3K5, DAPK1, CD180, HNRNPLL, PTCD2, LMNA, SRGN, ST3GAL1, TMSB10, TSPAN14, GNA13, ILRUN, CD83, EED, NRP2, TRAF1, SMAP2, STK24, CTSZ, FYB1, HCAR1, GPR107, FABP5, EGR2, ZNF366, SAMHD1, TMEM43, RAMP1, OSGIN2, KMT2E, RUNX1, NAA20, C6orf62, CLEC1A, ARL8B, KDM6B, GPX4, FGR, CD9, DOCK8, MYO1E, CKAP2L, PTP4A2, HLA-DOA, TAGAP, RAB7A, LTA, NUMA1, CISH, TNIP1, ATXN1, GNAQ, TMEM273, MMP13, DIP2B, ABCA6, ANKRD55, RBPJ, FPR3, ZNF365, MIDN, CELF1, DOCK5, CPQ, PPIAL4G, ADAM19, SOCS3, ERI1, PACSIN2, IL1RN, BCL6, CFLAR, ADAT3, H4C5, XCR1, FMNL2, P2RY11, TET2, CTSB, ZFP36, SQOR, SAMSN1, FURIN, LILRB1, MNT, SMCO4, MACROH2A1, CMTM6
Column: cr20161x9.xlsx-3C_MIL4_all_SE-Unnamed_15

Genes (320): PRSS8, SELPLG, PGAP2, CD44, MPEG1, CLEC3B, FPR3, LRRFIP1, TTLL4, CCDC97, PLCB3, CMIP, FURIN, SLC6A6, PLXND1, H3C6, BCL3, SDCCAG8, RHBDD2, PREX1, KDM2B, ABHD17A, NINJ1, CPQ, PDCD1LG2, SNX10, ARHGAP25, MBNL1, RHBDF2, FOS, TRDMT1, ADPRH, IL1RN, SEMA4D, MCFD2, SSH2, CYTIP, RASGEF1B, SMAP2, MXD1, ENTPD1, CORO1C, CD58, LAMB3, TET2, GNA12, ANXA11, SLC16A10, RHOF, CCR2, SUSD6, LHFPL2, MS4A7, CD82, MYD88, FNBP1, GRAMD1A, HK2, PLEKHO2, MGAT1, DPYSL2, ABCG1, FAM20A, BCL6, KLF6, LAIR1, TRAF1, CMKLR1, ZFP36, RREB1, CAPG, PIK3R5, NIBAN2, LITAF, AHR, CYTH1, MAPK1, FTH1, PTP4A2, COPG1, JAML, ADORA2A, TRAPPC3, MKNK2, GATD3, WBP1L, IL4R, ZNF710, BTBD19, PID1, RFX2, RUNX1, SIGLEC9, ANPEP, LIF, PEDS1, ITPRIP, RGL1, ABR, ATXN1, DOCK4, ARAP1, PTPN1, ZDHHC19, TNS3, GLIPR2, NRP2, THEMIS2, DUSP1, FGGY, PTPRJ, RNF19B, AOAH, NABP1, IL10RA, SSPN, TSPYL5, LYN, TBC1D22A, CYB561A3, RIN3, SLC25A19, SOD2, TYROBP, ZNF217, DNAJC14, EEF1AKMT3, SEMA4A, EML4, PSTPIP1, PSMA6, AHRR, ENG, ARSG, MGLL, CCL2, CXCL3, MCTS2, ZFP36L1, MTF1, ELL, FNIP2, RIN2, RARA, PDE6H, TXLNB, LRRC32, CXCR4, LCP1, CLN8, TMEM230, MBP, CAPZB, EHD1, PACSIN2, DMXL2, KCNA2, BCL2A1, SRGN, SLC7A7, DSE, IQGAP1, PLAUR, SPI1, CD274, IL4I1, COPS8, HDAC9, SERPINA1, USP3, BHLHE40, GPD2, TVP23A, PRKCD, DNAJB12, PDYN, MAFF, FMNL2, KYNU, CUX1, JUNB, PDE4A, RBM47, ZBTB17, PSAP, RGS2, IL6R, CELF1, SLX4IP, STK40, PLEKHG7, NDUFV2, ANKRD28, EED, CXCL16, PECAM1, SOCS3, CXCL1, TNIP1, ATG7, KMO, CXCL8, TGM3, VPS37C, SPATC1, KCNJ15, SIRPA, SAMSN1, CISH, PTGER4, TBC1D2B, PTPN6, EQTN, CELF2, SLC43A2, CIMAP1B, C5AR2, ST3GAL2, ARL8B, PTPRC, XCR1, IL2RA, STPG4, GPCPD1, PRKAG2, TBC1D9, IER3, CTSB, ABCA1, IFNGR2, KLF7, RAPGEF1, CCL3, IL1A, SAXO6, TGFBI, TLR2, NOTCH2, RCSD1, IL37, PPIF, NCF2, TNFAIP8, PHYKPL, TATDN2, SOCS1, SIK3, CDH23, IQSEC1, PDE4DIP, SMG9, ARHGAP18, EPB41L3, MTURN, PDE4B, S100A12, ETV6, ENSA, RALGDS, LIMK2, MYO9B, RASSF3, SSH1, TSPAN14, SLC11A1, ZNF648, CXCL2, PLEKHG4B, VOPP1, AKAP13, TFRC, SH2B2, BANP, RAB31, OLFML2B, SLC35A4, ERGIC1, LYRM1, CFAP20DC, NAMPT, USP4, RAB8B, SLC25A37, HMOX1, PTAFR, MARK2, MARCKS, ACTN1, FLVCR2, PNRC1, NFE2L2, IDO2, STAT6, CNGB1, FNDC3B, SEMA6B, SLC39A1, RNF144B, BMP10, LCP2, HIVEP1, LYZ, TM4SF20, RAC1, ADTRP, SRC, PPIAL4G, PDPN, PTPN2, HCK, FOXO3, VCAN, CD83, IFNGR1, PSMG1, NRROS, NFKBIA, DRAM1, PILRA, TBC1D14
Column: cr20161x9.xlsx-3D_MTPP_all_SE-Unnamed_15

Genes (171): RARA, SUSD6, GLIPR2, KMO, IQSEC1, RBM47, SDCCAG8, FNBP1, TBC1D22A, THEMIS2, EIF4A1, RAPGEF1, TYROBP, STK40, CAPZB, PDE4DIP, IQGAP1, IL6R, CMIP, PTPRC, CCR1, SPI1, RIN2, NIBAN2, CTSB, CD44, PLAUR, RHOF, MBNL1, PSAP, DPYSL2, EYA3, SLX4IP, EML4, MPEG1, ENTPD1, RASSF3, ELL, ATXN1, LYRM1, LRRFIP1, COPG1, TBC1D2B, CIMAP1B, ZNF710, ATG7, NINJ1, FTH1, C5AR1, RAC1, ARHGAP18, USP3, MYO9B, REL, GPCPD1, ETV6, SIGLEC7, IL4R, PIK3R5, NCF2, ADPRH, ITPRIP, MS4A7, SSH2, SRC, ABCA1, RFX2, EED, TGFBI, SNX10, ARHGAP26, ACTN1, PTPN1, MED11, BCL6, LILRB1, TSPAN14, NOTCH2, MAPKAPK3, SLC11A1, ABCG1, SLC35A4, LHFPL2, PTPRJ, AKAP13, PACSIN2, SLC7A7, MGAT1, MCL1, MCFD2, IFNGR2, FLVCR2, PDE4A, JUNB, NRROS, AK1, ZNF217, RREB1, ATN1, BHLHE40, FOS, GATD3, NFE2L2, CELF1, HK2, SMG9, LCP1, PLK3, SLC6A6, IFNK, LYZ, TNS3, SSH1, ANPEP, LCP2, RNF19B, RALGDS, FNDC3B, TET2, TBC1D14, RAB31, DMXL2, PTP4A2, SLC25A19, CELF2, SRGN, GNA12, BCL3, CYTIP, LITAF, KAT8, MBP, ABHD17A, PRKCD, FURIN, SAMSN1, SEMA4D, SOCS3, EDEM1, MKNK2, HCK, KYNU, ZNF648, GSN, EPOP, FPR3, SLC29A3, RASGEF1B, ARHGAP25, CLN8, KLF6, ANXA11, GSAP, CLEC3B, NDUFV2, DSE, JAML, IL10RA, WBP1L, SLC39A1, SIRPA, H1-3, ERGIC1, SMAP2, SH2D6, PILRA, STAT6, GPX1, PLEKHO2, CORO1C, PSTPIP1
Column: cr20161x9.xlsx-3E_common_SE-Unnamed_15

Genes (194): TXNRD1, PPARD, INHBA, CYB561, RPS27L, NR1H3, MSN, TCF7L2, TRIM25, AMPD3, SLAMF7, MFHAS1, CSTB, STX11, DNAJB6, C12orf76, G6PC3, CDK14, CNIH3, NECTIN4, SCD, NUDT3, ATP2B4, ACVR1, AP4S1, CSF1R, SIAH1, ZFHX3, RAB10, ATP8B4, PPTC7, EFR3A, KCNAB2, ADAM17, ARHGAP17, ICAM4, ASAH2, ARHGEF2, UBE2E1, PLEKHM2, PAG1, DTHD1, PLIN2, CPEB4, WSB1, ATG16L2, PGD, LBR, NR3C1, SLC9A8, CHML, RALA, PRKCB, OTUD1, SLC7A11, MEGF9, BMF, MYH9, RIPK2, GNS, RALB, CHD9, TRAK1, ARHGAP22, MBNL1, EVL, HMG20B, MYOF, TXNDC2, WDFY2, FKBP15, P2RX7, ANXA1, BRD4, CD58, SLC18A1, MICU1, PIWIL4, NEDD9, SSPN, DENND4A, MSC, PLEKHF1, FAM107B, MBD2, LGALS2, SLC28A3, UBE2R2, APP, ADGRF1, KIF13A, CIAO2A, FAR2, B4GALT5, MYO1F, CXXC5, WDFY1, FGD4, FOXN2, SLC8A1, VRK2, PSD3, TRAF3, ABCC1, SRD5A3, NMI, PRDM1, LPIN2, SLC25A47, PIK3AP1, WASF2, FMNL3, PFDN1, TLR10, PTPN12, DUSP5, CDC42SE2, PPARGC1B, CPD, GTF2I, YWHAG, PISD, JARID2, KLF9, NANS, DENND2D, OPTC, FEM1B, ZFAND3, SLC43A3, GPC4, SP1, CLEC5A, ZDHHC3, HSP90AB1, RAB20, WIPF1, THEM4, PNKD, LMNB1, CUBN, VAC14, LRRC8B, CCR1, CFAP45, ZCCHC2, CREBBP, GBA1, E2F3, SORT1, HTRA4, ARHGEF3, PIK3CB, H3-3A, MARK3, ZNF787, LRCH1, SOS1, PPP1R15B, RBM47, CCDC12, TOB1, MED26, TICAM1, PAQR5, MAP7, RHOQ, RTN4, TMOD3, SLC1A3, TNFSF10, ESYT3, NUAK2, EPS8L3, ATXN7, BCL2L1, CCNY, TMCC3, PLXDC2, RAF1, ZNF365, NUMB, CD84, GMFB, ATP6V1A, PHLDA3, USP12, SZRD1, PCNX1, ADRB2, GTF3C6, ARPC1B, SPIDR, IRF2
Column: cr20161x9.xlsx-3F_MIFNy_spec_SE-Unnamed_15

Genes (71): ABL2, DOCK5, RBPJ, GFOD1, CTLA4, ZNF217, CUBN, NLK, BATF3, ANKRD55, SULF2, STK24, AFF1, ALOX5, PTCD2, CD1C, HPS5, TRIB1, LPP, RUNX1, SMIM20, CTSH, MMP13, PTGER4, XYLT1, CTNND1, TMEM273, FAM9C, FABP5, MACC1, FRMD4B, RAB7A, PALLD, PDGFC, MAP3K8, ALOX15, ADAM19, TAB2, MGAT4A, ELMO1, HNRNPLL, ANXA4, SLC38A6, PFKP, CTSC, ZNF366, UCP3, POPDC2, UBL3, IL9, DUSP22, HCAR1, IPCEF1, SPN, RNASE1, DIP2B, ARL6IP5, CREB5, CD226, ERI1, PYGB, TMSB10, SLC39A10, NCAPH, DAPK1, PSTPIP2, BLOC1S6, ABCA6, RAMP1, LIPA, ATP6V1B2
Column: cr20161x9.xlsx-3G_MIL4_spec_SE-Unnamed_15

Genes (52): SLC16A10, SEMA4A, PID1, ADORA2A, FAM20A, CNGB1, NAMPT, SERPINA1, PSMG1, OLFML2B, IL37, RGS2, MARCKS, HIVEP1, SLC25A37, PDPN, HMOX1, IDO2, HDAC9, RCSD1, COPS8, SH2B2, LIF, PECAM1, CYB561A3, AOAH, PTPN2, VCAN, CXCL2, FGGY, S100A12, GRAMD1A, PHYKPL, IL2RA, ZFP36L1, PDE4B, MGLL, BMP10, CCL2, LAMB3, IL4I1, PNRC1, IL1A, SEMA6B, EPB41L3, SOCS1, MTURN, TFRC, CFAP20DC, AHR, EHD1, CXCL1
Column: cr20161x9.xlsx-3H_MTPP_spec_SE-Unnamed_15

Paper: PMC4746609 (part 5 of 7)
